Paper: PMC11417340
Source: Rummagene, which extracts columns of genes from supplementary tables. Genes are given as human symbols even where the study used another organism, and not in the table's order.

Column: mmc1.xlsx-Tabelle1-Unnamed_2; mmc2.xlsx-Tabelle1-Unnamed_2
Genes (21): FGF23, HGF, EGF, TP53, TLR2, CD274, MAPK8, TNFSF10, MIF, FGF1, AKT1, FGF2, CTLA4, PECAM1, VEGFA, HBEGF, BCL2, HAVCR2, DKK1, GDF2, BAD
